Gene lists read by software from the paper's tables and supplementary files (Rummagene). Names were converted to human gene symbols, whatever the organism studied; row order is not kept.

Genes (10): ATP5PF, F10, F11, F12, F2, F3, F5, F7, F8, F9
Column: 41598_2025_Article_85751.nxml-Table_4-Function; 41598_2025_Article_85751.nxml-Table_5-Function

Paper: PMC11754606
